Paper: PMC3962152
Gene lists read by software from the paper's tables and supplementary files (Rummagene). Names were converted to human gene symbols, whatever the organism studied; row order is not kept.

Column: CSBJ-1-e201207005.nxml--Protein
Caption: relation to other genes in T-cell Acute Lymphoblastic cells in comparison to normal cells (**Table 3**)  Hub protein encoding genes that have significant expression levels, observed in T-cell Acute Lymphoblastic Leukemia datasets of Andersson et al. (16) and Haferlach et al. (17) in Oncomine databaseAPCAPPAXIN1CCND1CDC42CDH1CREBBPCTNNA1EP300KAT2BNFKB1NOTCH2PSEN1RAC1SMAD3VEGFAAKT1CDH2EGFRGSK3BHDAC1JUNLEF1NOTCH1NOTCH3SMAD2SMAD4
Genes (21): CTNND1, AR, CTNNA1, AKT1, EGFR, CCND1, CTNNB1, CDH5, CDC42, ESR1, APC, DVL1, CDH2, AXIN1, DLL1, CREBBP, GSK3A, GSK3B, EP300, APP, CDH1

Column: CSBJ-1-e201207005.nxml--Protein_1
Genes (21): NOTCH1, LEF1, VEGFA, KAT2B, NOTCH2, NOTCH3, PSEN1, RAC1, RBPJ, MYOD1, JUN, MYC, JUP, HDAC1, UBC, SMAD3, SRC, SMAD4, SMAD2, HNF4A, NFKB1

Column: CSBJ-1-e201207005.nxml--Gene_Symbol
Genes (27): SMAD3, EGFR, CCND1, NFKB1, NOTCH2, SMAD4, APC, KAT2B, NOTCH1, EP300, APP, AXIN1, PSEN1, HDAC1, CDC42, AKT1, NOTCH3, CTNNA1, GSK3B, VEGFA, SMAD2, JUN, CREBBP, RAC1, LEF1, CDH1, CDH2
